Paper: PMC13313558
Source: Rummagene, which extracts columns of genes from supplementary tables. Genes are given as human symbols even where the study used another organism, and not in the table's order.

Column: jciinsight-11-203629-s222.xlsx-Sheet1-Supplementary_Table_2_DEG_between_W4_vs_W3_peripheral_T_cells
Genes (1147): AAGAB ABCC5 ABCD2 ABI2 ABRAXAS1 ABTB1 ACAA2 ACADM ACADS ACAT1 ACBD4 ACOT13 ACOT7 ACOT8 ACP5 ACSL5 ACSL6 ACSS1 ACTA2 ACTB ACTN1 ACTR3 ADAM15 ADD3 ADGRG5 ADORA2A AGAP2 AGFG2 AGMAT AGPAT1 AGPAT2 AGTRAP AHCYL1 AHDC1 AHSA1 AIFM1 AK2 ALAD ALDH16A1 ALDH18A1 ALDH3A2 ALDH6A1 ALDH9A1 ALDOC ALG8 ANAPC7 ANKH ANKHD1 ANKMY2 ANKRD55 ANTKMT ANTXR2 ANXA11 ANXA2 ANXA4 ANXA5 ANXA6 AP1M1 AP1S1 AP1S2 AP2A2 AP2B1 APAF1 APEH APIP APMAP APOBEC3C APOBEC3D APOBEC3F APOBEC3G APOL1 APOL2 AQP3 ARF3 ARFGAP3 ARFRP1 ARHGAP1 ARHGAP25 ARHGAP30 ARHGAP35 ARID5A ARL2 ARL3 ARL6IP5 ARMC10 ARMC2 ARMC6 ARPC1B ARPC5 ARRB1 ARV1 ATG4C ATG7 ATP13A2 ATP1A1 ATP6AP1 ATP6V0E2 ATP6V1E2 ATP8B2 ATPAF1 ATXN2 AXIN1 BABAM1 BACH2 BAG6 BBS9 BCAP31 BCAT2 BCKDHA BCKDK BCL2L1 BEST1 BIN1 BIN2 BKGD BORCS5 BORCS6 BPNT1 BRD3OS BRD9 BTBD2 BTG1 BTN3A2 BTN3A3 BZW2 C14orf93 C19orf25 C1RL C1orf162 C1orf216 C3orf18 CABIN1 CALHM2 CALHM6 CALM3 CAMK1 CAMK2G CAMSAP1 CAP1 CAPG CAPN1 CAPN2 CARF CASP1 CASP2 CASP6 CASP7 CASP8AP2 CAT CBFA2T2 CBFB CBL CBX1 CBX7 CC2D1A CC2D1B CCDC112 CCDC167 CCDC22 CCDC34 CCDC69 CCND3 CCR10 CCR4 CCT7 CD200R1 CD244 CD27 CD300A CD4 CD55 CD79B CD82 CD99L2 CDC14B CDC25B CDC42EP3 CDCA7L CDHR3 CDIP1 CDIPT CDK10 CDK2AP2 CDK4 CDK8 CDPF1 CEACAM21 CENPK CEP104 CEP162 CEP89 CERS4 CFAP298 CFDP1 CFP CHKB CHMP6 CHTF8 CIDEB CISD3 CKLF CLCC1 CLCN3 CLN6 CLOCK CLU CMSS1 CNN2 CNOT10 CNOT6L CNPY4 COASY COG4 COMT COPB2 COPG2 COPS7B COPZ1 COQ5 COQ9 CORO1A COX15 CPNE1 CPQ CPSF2 CRAT CREB1 CREB3 CREG1 CRELD1 CREM CRIP2 CRYZ CSAD CSK CSNK1D CSNK2B CSRP1 CSTPP1 CTDSP1 CTNNBIP1 CTSA CTSB CTSD CTSL CWF19L2 CX3CR1 CXCR4 CYB561 CYB561A3 CYB561D1 CYB5A CYB5R1 CYBC1 CYREN CYRIB CYTH2 CYTH4 DALRD3 DAP DBNL DCTD DCTN2 DCTN6 DDAH2 DDX10 DDX24 DDX3X DDX41 DDX43 DEF6 DEMA1 DENND1C DENND2D DENR DERA DEXI DFFA DFFB DGLUCY DHCR7 DHRS12 DHTKD1 DLGAP4 DMTN DNAJA3 DNAJC13 DNAJC25-GNG10 DNAL4 DNASE1 DNASE1L1 DOK2 DPH2 DPM2 DPYSL2 DRC2 DSTN DTD1 DTYMK DUSP16 DUSP18 DUSP23 DVL2 DYNC1I2 DYNC2I1 DYNC2I2 DYNLL1 DYNLT1 DYNLT2B DYRK1B DZIP3 EAF2 ECH1 ECHS1 EEA1 EEF1AKMT1 EEF1G EEF2KMT EEPD1 EFL1 EGR1 EHBP1L1 EHD1 EHMT2 EIF2B3 EIF5 EIPR1 ELAPOR1 ELF1 ELF4 ELK3 EML2 EML4 ENG ENO1 ENO2 ENO3 ENOX2 ENTREP3 EPHA1 EPHA4 EPHX2 EPRS1 ERG28 ESYT1 ETFB ETS2 EVI2A EVL EXOSC5 EXT2 FAABTP FAAH2 FAM117A FAM153A FAM177A1 FAM219B FAM78A FASTKD1 FBH1 FBLN5 FBXL16 FBXW5 FCF1 FCGR3A FCHO1 FCRL6 FERMT3 FGR FHIP1B FHL1 FIG4 FKBP15 FKBP1A FKBP4 FLI1 FLOT1 FLOT2 FMN1 FOS FOSB FRMD8 FTH1 FUCA2 G6PD GABARAPL1 GALK2 GALNT11 GALNT7 GATD1 GATD3 GBA1 GBA2 GCDH GCNT1 GCSAM GDI2 GGACT GGCT GGT1 GHDC GIMAP1 GIMAP7 GLCE GLIPR2 GLRX GLT8D1 GM2A GMPR2 GNB1L GNG10 GNL3L GNPTAB GOLGA8B GOLPH3L GON7 GOT2 GPA33 GPAT4 GPHRB GPR108 GPR146 GPR171 GPS1 GRINA GRK6 GRN GSAP GSDMD GSPT1 GSR GSS GSTM1 GYS1 GZMA H2AX H2BC15 HACL2 HADH HADHA HADHB HDAC1 HDAC2 HDAC5 HDHD2 HDHD5 HELB HERPUD1 HEXB HIBADH HIF1AN HIKESHI HIVEP1 HIVEP3 HK1 HMG20B HMGN4 HNRNPA2B1 HOPX HPCAL1 HPCAL4 HPF1 HPGD HRH2 HSD17B4 HSDL2 HSH2D HSP90AA1 HSPA1B HTATIP2 HVCN1 IARS2 IBTK ICAM3 ICMT IFNAR2 IFNG IFT52 IFT88 IL10RB IL27RA IL2RG IL5RA IL6R ILK IMPDH1 ING4 IPO13 IRF2 ISYNA1 ITGB2 ITGB7 ITM2C ITPK1 JAKMIP1 JOSD1 KATNAL1 KCNK12 KCNK6 KCTD18 KCTD7 KDSR KHDC4 KHK KLC1 KLC2 KLF2 KLHL22 KLHL27 KRCC1 KTN1 KYAT1 L3MBTL2 LAGE3 LAIR1 LAMP1 LAT LAT2 LBH LCK LCP2 LDLRAP1 LEPROTL1 LGALS3BP LGMN LIMA1 LIMS1 LIMS2 LINC02210-CRHR1 LIPA LPCAT4 LPXN LRP10 LRRC23 LRRC45 LRRC8D LRRN3 LTA4H LTB4R2 LUC7L3 LXN LY6G5C LY9 LYPLA1 LYPLA2 LYRM1 LYRM7 LZTS2 M6PR MAGED1 MAGED2 MAGEF1 MAMSTR MAN2B1 MAP2K1 MAP2K6 MAP4K1 MAP4K2 MAPK1 MAPKAPK3 MARK2 MAST3 MBNL2 MBOAT7 MCCC1 MCM3 MCM6 ME2 MEAF6 MED16 MED25 MEGF9 MEMO1 MEOX1 METTL25 METTL2A METTL2B MFNG MFSD1 MGAT4A MIEF2 MINDY1 MKRN2 MKS1 MLLT10 MMAB MOB3A MPI MPP1 MRI1 MRPL52 MRPS24 MRPS27 MRPS31 MRPS6 MSRB1 MT-ND4L MTFR1L MTHFSD MTIF3 MTM1 MVK MVP MX1 MYO1F MYO1G NADK NAGA NAIP NAPEPLD NAPRT NBPF1 NBPF10 NBPF14 NBPF15 NCKIPSD NDRG3 NDUFA9 NDUFAF3 NDUFB1 NECAB3 NEFL NEIL2 NEK11 NEK6 NELFB NFATC3 NFU1 NFYB NHERF1 NHLRC3 NHSL2 NICOL1 NIPSNAP1 NIT1 NLRC3 NME2 NMNAT1 NMT2 NOA1 NOL12 NOP58 NOTCH2 NPRL3 NQO1 NQO2 NR3C1 NR4A2 NR4A3 NRROS NSG1 NT5DC1 NTHL1 NUDT22 NUDT5 NUDT9 NUP62 NXT2 OAT OCEL1 ODF2 OGFOD2 OGG1 OLFM2 OMA1 OPTN ORC3 OSER1 OSTF1 OSTM1 P3H4 P4HA1 P4HB PABPC4 PADI4 PAK1 PAQR8 PARP1 PARP10 PARP16 PARP3 PCBD2 PCBP1 PCK2 PCMTD1 PCYT2 PDE4D PDE4DIP PDE6D PDHA1 PDIA4 PDIA6 PDK2 PDLIM1 PDLIM2 PEA15 PECR PEDS1 PER1 PEX5 PEX6 PFKFB3 PFKL PFKP PGAM1 PGD PI16 PIGK PIGV PIGX PIK3R1 PIP4P2 PITPNM1 PKM PKNOX1 PLCL2 PLD3 PLEK PLEKHA2 PLEKHB1 PLOD3 PLPBP PLSCR3 PNPO POGLUT1 POLA2 POLD1 POLD2 POLR2J3 POLR2L POLR3E POMGNT1 POMP POU2F2 PPIE PPM1M PPP1CA PPP1CB PPP1R11 PPP1R16B PPP1R18 PPP1R3E PPP1R3F PPP2R5D PPP5C PPT1 PRCP PREB PREPL PRIM1 PRIMPOL PRKCD PRKCI PRMT1 PRMT5 PRMT7 PRORP PRPS2 PRPSAP1 PRPSAP2 PRR5L PRSS23 PRXL2B PSD4 PSENEN PSMD2 PTDSS1 PTGDR PTGDR2 PTPA PTPN6 PTPN9 PTPRCAP PTPRN2 PXMP4 PYCARD PYCR2 PYROXD2 QSOX1 RAB1B RAB29 RAB30 RAB37 RAB5B RAB8B RABL2B RAC2 RAD9A RALB RALBP1 RALGDS RARG RASAL3 RASSF7 RBM12B RBM14 RBM4 RCBTB2 RCSD1 RDH11 RECQL RETSAT REXO4 RGL2 RGS1 RGS14 RGS19 RGS3 RHBDD2 RIDA RIGI RINL RIOX2 RIPOR2 RITA1 RMND1 RMND5B RNASEH2A RNASEH2B RNF125 RNF135 RNF167 RNF187 RNF214 RNF24 RNF26 RNPEP RNPEPL1 RPA1 RPA2 RPS29 RPS6KA1 RPS6KA4 RPUSD3 RSAD1 RSRC2 RSU1 RTF2 RTN3 RUSC1 RUVBL2 RWDD2B RXYLT1 S100A11 SAE1 SAMD10 SAMD9L SANBR SARNP SASH3 SASS6 SAT1 SC5D SCAMP4 SCLY SCML4 SCOC SCP2 SDHAF3 SEC14L2 SELENOK SERINC5 SERPINB6 SERTAD1 SESN3 SETD1B SETD3 SGSM3 SH2B1 SH2D2A SH2D3C SH3BGRL SH3BP1 SH3BP2 SH3BP5 SH3GL1 SH3TC1 SH3YL1 SHFL SHISA5 SHKBP1 SIAE SIGMAR1 SIMC1 SIRAL2 SIRPG SIRT2 SIRT5 SKAP2 SKIL SLAMF6 SLAMF7 SLC1A4 SLC1A5 SLC25A11 SLC25A20 SLC25A22 SLC33A2 SLC35A4 SLC35B2 SLC38A5 SLC38A9 SLC39A1 SLC40A1 SLC43A1 SLC44A2 SLC46A3 SLC48A1 SLC50A1 SLC52A2 SLC66A3 SLC67A1 SLC71A1 SLC9A3 SLC9D1 SLF2 SLX4IP SMAD3 SMAP2 SMARCAL1 SMC2 SMIM14 SMIM3 SMPD1 SMYD2 SNAP23 SNRPN SNX14 SNX17 SNX18 SPAST SPATA2 SPATA20 SPECC1L SPNS3 SPOP SPOUT1 SPRYD3 SPSB2 SPTLC2 SQOR SRBD1 SRD5A1 SRGN SSH3 SSRP1 ST6GAL1 ST6GALNAC4 ST6GALNAC6 STAMBP STAT2 STK11 STK11IP STK25 STN1 STRADB STX7 STYXL1 SUCLG1 SUCLG2 SUGP1 SULT1A1 SULT1B1 SUMF1 SUN2 SUPT20H SUSD3 SYAP1 SYTL3 TADA3 TAF12 TAF6 TAGLN2 TALDO1 TAP1 TARBP2 TARS1 TAX1BP3 TBC1D15 TBC1D17 TBCCD1 TBCD TBL3 TBXAS1 TCAIM TCEA3 TCF19 TCF3 TCF7 TCHP TES TEX261 TEX264 TFB1M THAP4 THAP8 THEM4 THEM6 THEMIS THEMIS2 THOC3 THOC6 THOP1 THRA THTPA TIGD1 TIMMDC1 TIPE1 TKFC TLNRD1 TM7SF2 TM7SF3 TMBIM1 TMBIM6 TMC6 TMEM106B TMEM126B TMEM14A TMEM191C TMEM204 TMEM214 TMEM218 TMEM25 TMEM254 TMEM35B TMEM39B TMEM43 TMEM63A TMEM63B TMEM79 TMOD2 TNFAIP3 TNFRSF10A TNFSF13B TNIP1 TOR2A TOR3A TP53 TPD52 TPM1 TPRA1 TRABD2A TRADD TRAF3IP3 TRAPPC12 TRAPPC5 TRIB3 TRIM46 TRIM5 TRIM56 TRIM69 TRIM73 TRIP4 TRMT10B TRMT13 TRPV2 TSC22D4 TSPAN14 TSPAN17 TSPAN2 TSPAN31 TSPAN32 TSPYL2 TTC1 TTC12 TTC16 TTC38 TTC4 TTLL1 TTLL12 TUBA4A TUBGCP4 TWF2 TYW1B UBA1 UBA3 UBASH3A UBE2B UBE2D1 UBL4A UBL7 UBQLN4 UBTF UCK1 UCP2 UFSP2 UNC45A UNC50 UQCRC1 USB1 USP18 USP28 USP36 USP5 VASP VAT1 VBP1 VCL VILL VIM VIPR1 VPS16 VPS45 VPS4A VSIG1 VSIR WBP1L WDR1 WDR13 WDR18 WDR46 WDR6 WDR77 WRAP53 WWC3 XPO1 XRCC1 XRCC5 XXYLT1 YBX3 YWHAH YWHAQ ZBTB21 ZBTB22 ZBTB7B ZC3H11A ZC3H14 ZDHHC16 ZFP64 ZGPAT ZMYM1 ZNF16 ZNF318 ZNF331 ZNF397 ZNF512 ZNF540 ZNF575 ZNF585A ZNF599 ZNF605 ZNF609 ZNF66 ZNF738 ZNF780A ZNF780B ZYX
